Paper: PMC6109294 (part 3 of 4)
Gene lists read by software from the paper's tables and supplementary files (Rummagene). Names were converted to human gene symbols, whatever the organism studied; row order is not kept.

Column: 13045_2018_650_MOESM1_ESM.xlsx-ST11_KEGG_genesets-Unnamed_55
Genes (86): C1QA PLCB1 ATP6V1C1 DNAH1 PEX2 TRAF2 IFNB1 TGFB1 NVL PRKCA CDKN1B ARSA NF1 IL1B HLA-DPB1 SH2B2 NLRP3 CDC20 IL6 PAPOLB SLC18A2 MAPK11 TJP1 DLD MYBPC3 CDK4 ITGA8 CYP1A2 COX6A1 SGCA MAPK12 ADIPOQ RELA TAP2 COXFA4L2 NTSR2 RPS3 GSTK1 ZYX SEMA3C FABP6 MYLK IRAK2 PLG RBX1 PRKCE UGT2B15 TUBAL3 TXNRD2 PAK1 BTK GNPAT GP6 MYH4 ADCY7 TGFBR1 BMP5 RASGRP1 PIK3CB ADCY2 ITGB8 RAP1B TNF CDC42 YWHAZ FAS PDCD6IP FZD2 FGF2 AK5 PRPF18 CALM3 PIP4K2A BCL2L1 GSK3B PPP2CB CD7 CAMK2A FYN NFKB2 ADAM10 CCND3 DHRS4L2 PTGDS PDGFA PXN

Column: 13045_2018_650_MOESM1_ESM.xlsx-ST11_KEGG_genesets-Unnamed_56
Genes (85): DLAT PRKCB CRKL CX3CL1 G6PC2 RBX1 BUB3 ITGA8 ACTN2 ATP5MC1 C2 FABP7 GNG7 PLK1 MAP2K2 FGF22 ADCY5 FHIT RAC2 ATP6V1B2 APLNR DCP1B MAG CDK6 IBSP BBC3 IRF7 CMPK1 GAB2 RDH16 ICAM2 MYH7B CDC5L EGF PLA2G4E TANK RPS2 LAMB1 SMAD9 MYH7 CTSD CYP2A6 OR7G2 CYCS CCNB1 PDGFB CACNA2D4 PLA2G2D CBLB MET OCLN GNA11 PLA2G12A CDK4 CYP1B1 SOS2 ARAF IL1R1 MDN1 TPM3 GMPR COXFA4L2 ATP6V0C PIK3C2A GNAI3 SGCB BMP6 CD5 RAP1B PLCE1 KIR2DS4 PIM1 ARHGDIA PXMP2 ADCY6 LDLR FGD1 VEGFD NLRP1 CSNK2B GIT1 LPCAT4 PIK3R3 IRAK1 H3-3A

Column: 13045_2018_650_MOESM1_ESM.xlsx-ST11_KEGG_genesets-Unnamed_57
Genes (81): IRAK1 EPO ITGA10 IFNA5 TGFB3 GNG5 CHRM3 ATP5PB SF3B5 TAPBP RALBP1 PIP5K1C CSF2RA PLA2G12A CDC42 CALM3 SSX2IP NAIP RAF1 NME5 PLA2G4E YWHAZ MYH6 PDGFB SKIC8 C1R CTSB NFKB1 SRC PAK3 SGCB TH CYP2A7 PPP1R12A RHOQ YWHAG NMUR1 LAMB4 ATP6V1B1 SERPINC1 PTEN LEFTY2 OR7G3 CAMK2B CYLD EGLN1 MAP2K3 CBLC ADH6 ADCY1 UGT1A9 PEX26 MYO10 ADCY7 CDKN1A CACNG2 RBM28 BLNK KRAS VCAN CXCL12 POLR3K HLA-DQA1 PIK3CD ATP6V1D CYCS PPP2CA PLCB4 ALDOB IL23R ACTN3 VTN DDB2 MRPL13 UQCRH SIAH1 TRAF1 IRS2 BDNF ACSL5 NFATC2

Column: 13045_2018_650_MOESM1_ESM.xlsx-ST11_KEGG_genesets-Unnamed_58
Genes (81): ATP5F1E IFNA4 PEX3 TBXAS1 GPAT4 PDGFD CBL OR10A2 KRAS CTNNA2 RPL17 C1S PIK3R3 WASL SGCD SMAD7 RALGDS CAMK2D CCND2 ARSB CD55 PDGFRA ACSL1 ADH7 HLA-DQA2 PDE3A GPR83 YWHAE PDE7B CTNNB1 FGF21 STEAP3 EGF FOS RDH5 SNRNP40 PIK3AP1 TRADD LAT SLC25A31 BIRC2 VHL NOB1 NEDD4L MYL9 RASGRP4 CACNG2 HLA-F ITGA6 G6PC2 PRKCB MYH9 ADCY3 ATP6V1C1 TNR PLCB3 UGT2A1 CD8A RRM2B HLA-DPA1 PLCG1 ATP6V1A XCL1 PIK3CG TP53 PRKAG1 C1QC CTNNA1 IL12A ADIPOQ COX7A2L SRC YWHAH UQCRFS1 PTPN11 TBL1Y SEMA5A CHUK CNOT8 CDH1 PPP2R1A

Column: 13045_2018_650_MOESM1_ESM.xlsx-ST11_KEGG_genesets-Unnamed_59
Genes (80): PIK3R1 NLK HLA-DQB1 CXCL5 MAPK13 CHKA CD8B PIK3R3 SLC27A6 SHC3 PAK1 DNTT PPP1R12A SGCG RPL15 UQCRC2 ATP5MC3 ACAP3 CALML5 ACTN4 PNP PLCG1 CXCL2 ALDH1A3 GABRQ C3AR1 IFNA2 ROCK2 LDHA CCNE1 TP53 CCND1 PLA2G4A NFASC PRKCA ARHGDIB PRKAR1A CASP9 NFKBIA YWHAH PRKCB H2BC12 COX5A PIP4K2C SOCS3 PAPOLG SHC2 RAF1 TCIRG1 CDK4 HLA-DPB1 MAP3K2 PEX6 CYP1A2 RAN PIK3CG UGT2B10 PPP3CB CD47 ANAPC13 OR10V1 PPP2R1B AGRP MYH8 SYK PDE5A HSP90AA1 DAG1 ARHGEF11 PRKX E2F3 PRPF31 ATG5 ATP6V0C CAMK2G IL9R WNT5B TUBA3E CCNB2 NFATC2

Column: 13045_2018_650_MOESM1_ESM.xlsx-ST11_KEGG_genesets-Unnamed_60
Genes (76): CCNB1 HLA-DQA1 PLCB3 CSF3 COX10 PXMP4 MPL CHMP5 FGR BCL2 RPL36A TCF7L1 TPM3 MAX E2F2 PRKCA E2F3 POLD4 PLA2G4E PLCB4 CDK5R1 SNW1 IPPK PPP3CA VEGFD ATP5MC2 PIK3R2 COX8A XPO1 BAD PRKAR2A GJA1 HSP90AB1 MYH11 TAP1 ARAF POLR1B PTEN MAP2K1 PRKACA TNF KCNMB1 CDKN1B DNM1L HLA-E DCC HMGCS2 PRKAG1 TP53 CAV1 CACNG3 SGCA GNS C3 MOS PLCG2 CCND1 G6PC1 YWHAG CXCL11 ACTN1 ALDH3B1 SIAH1 NFATC1 SV2A PLG PDC PLPP1 LTB4R2 ICAM1 RIGI UGT2B7 TGFB3 PTTG2 ADH6 ACTN2

Column: 13045_2018_650_MOESM1_ESM.xlsx-ST11_KEGG_genesets-Unnamed_61
Genes (79): MAP2K2 E2F3 MYH10 CRK PIK3R1 YWHAE YES1 OR7A10 KCNMA1 PNPLA4 ADCY2 PGM1 CDKN1A ALDH3B2 HLA-DQA2 SMAD6 MAP2K7 HLA-DRB1 BCL2L1 UPP2 CARD11 COX7C CCND2 G6PC1 CREB3L3 IL1B CAMK2A MAP2K1 CALM3 CTNNB1 YWHAG LAMA2 PPT2 ITGA8 C1QB NMD3 LILRB3 CD44 IFNA1 PIK3R3 E2F2 RPL12 CLDN10 COX8A GUCY1A2 CXCL6 PRKAR1B DHX15 BTK UQCRC1 ERN1 DUSP10 C3AR1 TAB1 GNAI1 PEX10 PRKCA PIN1 MYH3 ADCY8 MYC DCC HBEGF ADCY5 AR NRXN1 UGT2A1 EHHADH PIK3CA ARAP2 SPRED2 KIR2DS3 CALML3 GNB3 ITGA2 DDB1 PLPP2 ACTN4 GNAQ

Column: 13045_2018_650_MOESM1_ESM.xlsx-ST11_KEGG_genesets-Unnamed_62
Genes (74): SGCB EGF ALDH1A3 PIK3CA UBC FER RAET1G CREB3L3 PRKACB PIK3R5 PIK3R2 HLA-DQB1 CYP3A43 MAVS PIK3CB TRAF4 CLDN8 DAG1 PIK3R3 IFNA5 BMPR2 HSPA8 HLA-DPA1 PIK3CG ACTN3 DET1 GNAS AGTR1 DNASE2 IL1R1 ADCY9 IRS1 ADCY1 NXF1 CALM3 GNB2 BIRC2 WBP11 ATP5MC1 CFD CDC42 FHIT IL6 NLK LAMA2 OR13C5 LYPLA2 GNAQ SHISA5 CTPS2 ABCD2 ATP6V1E1 GPI COX7C HTR2A CREB3L4 MYH2 CACNG2 E2F2 PGR FGF9 RPL13 IQSEC2 UGT2B4 YWHAE PAK2 CCR2 ACTN1 RHOA DNM1 TGFB2 ADCY5 OCLN MAP2K6

Column: 13045_2018_650_MOESM1_ESM.xlsx-ST11_KEGG_genesets-Unnamed_63
Genes (71): PIK3R3 GALR1 FGF8 CCNB1 ADCY3 CCL25 SORT1 HLA-F PRKACG CYCS RPL41 MARCKS ADCY6 PIK3R1 PPP1R17 PIK3CD PLCB4 TUBA3C ATP6V1B2 HNRNPU GJA1 GDF6 UGT1A9 EREG PPARG UQCRHL C1QA C3 CACNG2 HSP90B1 MAPK9 PLA2G3 TNXB CCNE1 OR9G4 HLA-DPB1 CCL24 MAP2K1 IRAK3 UNC5D ATP5PB PPID CLDN2 ALDH3B1 BAIAP2 HLA-C IFNA17 UGT2B17 SOS2 CAMKK1 ASIP PLA2G2C PIK3CB HLA-DRA BDKRB2 IFNA4 CCNA2 CAMK2B KIR2DL4 CSF1R RNF7 CACNG3 PTPN1 RHOA PEX7 MYL3 POLR2J2 IL2RA CDC42 IFNK PIK3CA

Column: 13045_2018_650_MOESM1_ESM.xlsx-ST11_KEGG_genesets-Unnamed_64
Genes (74): LYN DHX58 PRKX IFNA21 HLA-DQA1 PLA2G3 ACSL5 BIRC2 ADCY2 IFNA2 SOS2 AGTR2 SHH BMPR1A KITLG H2AC11 HLA-B CSF3 CTNNA3 ITGA6 UQCR11 LAMA3 PPARD PIK3CD PTPN6 FGF7 PIK3CB ATP5F1A OR10H5 PPP3CB GNAI3 RPL10 RPS6KB1 CTNNBL1 UGT2B15 TNNT2 ACTN2 SDHD CDA CCNG1 BUB1 NCF1 AGPAT1 ITGB8 DAG1 SRD5A2 SRGAP2 ORC3 PLA2G2C MAPK10 MET CAMKK2 BCL2 ASAH1 DHDH CRKL PIK3R2 CDK6 PRKACA PTPN11 ALDH3B2 PDE1C GNAI2 CAMK2D ADCY7 C1R ARAF CANX CLDN6 MYH4 NXF3 PPP1R12A ATP5F1E ARHGEF12

Column: 13045_2018_650_MOESM1_ESM.xlsx-ST11_KEGG_genesets-Unnamed_65
Genes (71): AP4E1 NCK2 PDCD1 RPL39 GSTO2 TLR4 NXT1 ADCY1 RPS6KB2 SDHB CREB3L2 ACTB GNG4 CYP3A43 PKMYT1 CAMK2G PRKACB BCL2L1 PIK3CD ATP6V1B1 KIR2DS1 MYL9 PLA2G2D SSTR5 MYL2 TGFBR2 PRKCD FGF6 PEX13 GUCY1A2 FGFR2 CCNE1 SEMA6C BMPR1B LAMB4 LAMA2 MYH7 CYSLTR1 IFNLR1 RAF1 IRS4 NT5M OR4P4 ADCY5 BACE1 GNAO1 C1QC CCND3 UBE2U HLA-DOA CALML6 COX5A HLA-E LMO7 CALML3 PLCG2 CACNG3 TBK1 PRKCG CRKL CDK6 PTPN6 ACTN3 PLCG1 ACSL1 LCP2 HNRNPK IL6R IFNA6 HLA-DQA2 UQCRQ

Column: 13045_2018_650_MOESM1_ESM.xlsx-ST11_KEGG_genesets-Unnamed_66
Genes (70): NXT2 PLD1 CCDC6 PRKACA GNAQ TGFBR1 PAK5 GNAZ MC1R ACVRL1 HLA-DQB1 PEX12 ITGA2 ASAP3 SHC2 MAP2K1 FYN LPCAT2 HTR2C MAPK9 PARD6A CLDN5 TAB1 SCD5 IFNA7 SOCS2 PPP3CA SEMA6B BIRC2 PRKCH PRKACG CCNB3 SSTR4 SDHC CFI OR2C1 KIR2DL2 ARAP3 TRA2A SDC3 PLCG2 TGFB1 FGF5 BCL10 SHC1 DUT CCND1 PTTG2 UGT2B10 SPDYA MYH6 CALML3 ACSL3 GNG3 GNA14 STING1 ITGA6 PRKCG UBE2Z GAB1 CDC42 PIK3CD PRKX POLA1 HLA-DOB FGFR4 GALNS RPL11 UGT1A9 MYL3

Column: 13045_2018_650_MOESM1_ESM.xlsx-ST11_KEGG_genesets-Unnamed_67
Genes (73): PRKAR2B PRKAB2 PLA2G2D WNT3A PAK3 PTEN NCOA4 APBB1 ADCYAP1R1 MAPK11 CLDN1 ACSL4 UBA7 IFNA8 ITGB8 IFNW1 SERPING1 ITGA2 MAPK10 SFN RASGRF1 ITGA1 MYH9 RPL8 POLR3H THBS1 UGT2B7 CDK1 OR1F1 RIPK2 PLA2G2C FGF3 APC NRXN2 ACVR2B ATF4 GSTO2 CDK2 ATP6V1C1 PLA2G12A PDE3A TNNT2 PLCZ1 MAPK3 PRKCD FGFR3 DNAH2 PRKCB PIK3CG IL4 H3C7 IFNA1 SNRNP200 HLA-A AP4M1 SHC2 PLN MET PPP3CB ACP1 EHHADH SRC ASAP2 NFATC2 ATP6V1G3 ACOX1 KIR2DL3 MITF PDE1B HTR2B GNAI1 EIF6 PINK1

Column: 13045_2018_650_MOESM1_ESM.xlsx-ST11_KEGG_genesets-Unnamed_68
Genes (71): CSF3R DVL3 RPL9 PLCG1 PRKACB RAC2 CCNG2 KRAS PIK3CG PSAPL1 ACVR2A RAB11B OR1D2 PIK3R1 LAMA2 HSPA1L CAMK4 AGPAT2 PRKCA TSC2 PEX14 GNG10 PI4KB TLR2 TSHR UCKL1 IFNA10 COX7B FGFR1 KLRC4 PLA2G2D TNF PDE2A AZI2 ACSL3 MAPK11 UGT2B4 MASP2 CD2 PRKAB1 ATP6V0C TUBB8 ICAM1 VHL HDAC1 ESPL1 SEMA3D PRKCE ATP5PF CALM3 MYH8 PIK3R3 ITGA6 MYL2 MAP2K2 UGT2B10 FGF4 FOS PLCG2 E2F1 CISH SBDS PLA2G4F ITGA1 SLC25A6 ILK PTPN1 TP53 PIAS4 TGFB3 RHOA

Column: 13045_2018_650_MOESM1_ESM.xlsx-ST11_KEGG_genesets-Unnamed_69
Genes (64): AGXT CCND3 TGFB2 CXCR3 BAD UGT2B17 RHOA THBD PLD1 IL7 ACSL4 COX7A1 RAPGEF1 PLA2G2A FOS CLDN10 HSPA1B PRKACG CSF2RA IDUA FGF1 CDK4 MYH11 FGF14 ITGA2 TUBA8 UBA1 SORBS1 CALM3 ACVR1 GNAI2 PARD3 PLA2G2D BCL2 H4C4 CAMK2A SH3BP2 DVL2 GRIK1 NLRX1 NFATC1 CACNG5 PLA2G12A PDE1C RAB11FIP5 CLDN16 TFDP1 ANAPC10 OR10A4 EPHB4 ARPC2 PTPN6 CDC42 PRKAA2 POLR2J3 UGT2B7 SP1 PIK3R1 PPP3CA PRKCQ CYCS RPL13A BCR IFNA13

Column: 13045_2018_650_MOESM1_ESM.xlsx-ST11_KEGG_genesets-Unnamed_70
Genes (65): IRF7 ITGB8 RPL7A CSF3R CD37 LSG1 MAPK13 COX7A2 COX6B2 UBE2NL NFATC2 CHKB CDC26 INPP5E EPHB6 POLR1A PRDX1 TRAF6 CALML6 LYN OR5B3 HDAC2 RAC1 PDGFA BID TSHB ADSS1 UGT2B15 INS CASK SLC2A4 ZBTB17 UGT2B4 FGF17 RBM22 FGF2 GRB2 IFNA14 BMP4 MYL3 CACNG4 CLDN23 ADCY3 PLCG2 GNG11 IL9 MAP2K2 RBSN IDS NFYC CYBA PIK3CA CAMK2B SDHA UQCRHL IRAK4 CDC42 PIK3R2 WNT16 ITGA1 LAMC3 FCGR2C FYN PIK3CG CXCR4

Column: 13045_2018_650_MOESM1_ESM.xlsx-ST11_KEGG_genesets-Unnamed_71
Genes (61): TP53 RPS26 ATP5F1A PTPN5 AFG2A GNGT1 MAP2K2 ADA ANAPC11 PISD PIK3CB ATP6V0C H4C12 CLDN8 ESAM PTPRC CAMK2D TUBA4A PDGFRA CDK1 GRIK2 POLR3B GNAI3 MTOR UGT2B17 CALM3 PRKCD PECR HSP90AA1 TCF7L1 MADCAM1 MAP2K1 COX6C NFATC1 LYN DAAM1 PIAS4 CACNA1D IL7R RNF125 IFNA16 E2F5 ACTN2 PPP1CC TGFB2 CDH1 PDGFB PLA2G12A SEMA4D COX4I2 TNNT2 CLCF1 HLA-DRB1 OR7D2 PIK3CG HSPA2 CD2 SV2B MYH10 PRKAA1 FGF16

Column: 13045_2018_650_MOESM1_ESM.xlsx-ST11_KEGG_genesets-Unnamed_72
Genes (62): SEMA4B GALC FAS BMP2 NFYA PIK3CG KIR2DS5 IL12RB1 ADCY2 KIT PLA2G4A PIK3R1 TTN PLD2 TCF7L1 ENTPD4 MAP2K1 RPS27 VAV3 CHD8 IL4 CLDN2 MKNK1 AGAP1 SLC25A5 OR56B4 E2F3 MAPK1 ACSL1 RIOK1 HSP90AB1 FGF10 MAP2K7 UBE2J1 TRAF5 AIRE MAPK9 HLA-DRA COX7A2L GRIK3 ACTN4 CD3D IL17B DSP UGT2B15 NECTIN2 CX3CL1 COXFA4L2 CAMK2G MAPK3 ESPL1 SDC2 HSPA1A COX17 CAMK2D PPP1CB MYL2 MACROH2A2 TNC ENTPD8 FGF21 HLA-DRB1

Column: 13045_2018_650_MOESM1_ESM.xlsx-ST11_KEGG_genesets-Unnamed_73
Genes (60): CAMK2G MAPK10 CXCL12 RAC1 OR13F1 FGF11 CDH1 DES FOXO1 CGN PIK3R2 GNGT2 PAK1 TRAF3 PEX11A ACVR1C ACTB PCYT1B ITPA ADCY4 ATP5F1B COX5A E2F2 RPS25 RAC3 ADCY1 COL11A1 POLE2 CD3E SLC25A4 SDC4 MAP2K3 GRIA4 ANAPC10 PRKCQ IL12B HLA-DRA ZMAT2 PRKCG GRAP2 MARCKSL1 IL1R2 TGFB1 GNPTG PAK2 NFYB RIOK2 FZD3 SOCS2 DFFA FYN OCRL CDC27 NCSTN DNM3 FBXO4 H4C6 FRAT1 PIK3R1 ACTG1

Column: 13045_2018_650_MOESM1_ESM.xlsx-ST11_KEGG_genesets-Unnamed_74
Genes (54): CTNNA3 PLA2G5 PRPF6 HLA-F CACNG5 IL13 RAD21 KIR3DL1 SDC1 GRID1 ACTN1 ADCY3 POLR1C GSN CD38 PIK3R2 LAMC3 IQGAP1 CACYBP ITGA10 MAGED1 CASP9 E2F4 PIK3CA ITGA6 CDC42 TGFB1 CYCS FASN GPAT2 OR13C4 MAPK9 SEMA4F DVL1 H2AZ2 ATP5PF RPS6KA2 PDE8A XCL1 ACOX1 CBLC PDGFRA AGAP2 TUBA1C PRKACA GRB2 CCR10 NEU1 MAPK1 ACTN3 IL5 COX6B1 CLDN6 RPS29

Column: 13045_2018_650_MOESM1_ESM.xlsx-ST11_KEGG_genesets-Unnamed_75
Genes (56): IL12RB2 ATP5F1C KIR3DL2 OSMR CRK PLA2G12B FGF12 HRAS OR13C3 PIK3CG GAB2 MYL9 TGFB3 MAPK13 MYL11 PIK3R2 OCLN ECI2 DFFB PHKG1 DHX16 MAPK3 ARFGAP1 TJP1 PDE9A SP1 BUB1B CDK2 NECTIN1 PRKACB UBE2A RHOA RPLP1 CACNA2D3 CACNG4 PIK3CB M6PR IRF3 TRAF2 PLCB2 RPS6KA3 ADCY4 CXCL5 POLE4 RCOR1 GRID2 ACTN2 H4C3 LCAT COL11A2 CCND2 CALML6 CTSB MAPK11 ADCY2 CD3G

Column: 13045_2018_650_MOESM1_ESM.xlsx-ST11_KEGG_genesets-Unnamed_76
Genes (53): CRLS1 MAPK10 MAP2K1 ITGA8 ADCY1 PIK3CA TYRP1 TUBB1 CCNE2 IKBKG ACTN3 ITGA2 PI4KA RPS27A PDE1B IL10 UQCRHL BAD CCL4L2 GUSB NFATC2 PIK3CD ADCY3 CUL1 MAP2K2 HLA-E PLA2G12B H4C11 PPP1CC F11R CDC25B CDC27 RRM1 VAV3 SPHK2 MC1R GNAQ HSP90AB1 COX8A ANAPC11 U2AF1 CXCR4 BMP7 CROT CYCS ARAP1 OR2T11 CD1B HMMR TJP2 RBX1 IL11RA PVR

Column: 13045_2018_650_MOESM1_ESM.xlsx-ST11_KEGG_genesets-Unnamed_77
Genes (53): RB1 CYC1 ANPEP ITGB8 H4C2 RPLP0 CLDN5 SLC25A6 UBB OR13C8 SDC2 INS NFATC1 CASP8 IFNA17 LAT NUDT9 WNT4 CTNNB1 PPP1CC TGM2 BMP8B CYCS PIK3CB CACNA1C GPD2 TSPO FGF13 AP3S2 ATP6V1F MAPK8 HUWE1 CALR NOX1 MAPK13 HLA-DRB1 TGFBR2 MAP2K1 SRC CHMP4B CXCL11 IL12A PTPRC XCR1 ACSL3 ITGA1 TP53 RRM2 EPHB1 PRPF38A LYN CDC25C MAPK11

Column: 13045_2018_650_MOESM1_ESM.xlsx-ST11_KEGG_genesets-Unnamed_78
Genes (51): PHKG2 PLPP3 TTN POLR3D HLA-DMB IFNB1 PPP1CB MYL12B SDC4 HLA-DPA1 CLDN19 CACNG5 SDHA S1PR5 CCND3 SKP2 CBLC NECTIN2 GNG2 CRKL PRKAR1A CASP3 ZFYVE9 ARHGEF12 CLDN1 RASGRP2 CACNA1C PDGFA OR2T4 COX7B2 MAP2K1 HNRNPC WNT10A TRAF1 COX7C PRKACG UBE2B POLD1 SOS1 E2F3 EPHA8 PIK3R1 IRF9 IL20 CD1C GLA CCNB2 RPS28 ACSL4 MYH7 CDK6

Column: 13045_2018_650_MOESM1_ESM.xlsx-ST11_KEGG_genesets-Unnamed_79
Genes (49): ACTG1 CDC34 GNAS DDX5 CDH1 PRKCI ADCY2 PLA2G2A PDGFB IFNAR1 RPS24 MAP2K7 MAPK1 PLCB2 HLA-DPB1 EPHB3 H4C8 PRKN TGFBR1 GGA3 MYH6 BMP5 FASLG PIK3R2 RHOA BAX ACAP2 MAPK3 ACTB CUL1 CASP7 ATP6V0A2 IFNA17 PIK3CD MC3R DCTN1 COL5A3 MYLK2 RAC2 PPP1CA OR52B6 INHBE IFNA21 LIMK2 CACNG4 NT5C3A CD1D GDA E2F2

Column: 13045_2018_650_MOESM1_ESM.xlsx-ST11_KEGG_genesets-Unnamed_80
Genes (49): PRKAG1 CD1E ATP6V0A2 HLA-DMA POLR2B THBS3 IFNAR2 UBE2D1 LIMK1 IFNA6 TCF7 PIAS2 CACNA1F UQCRB CASP3 PLCB1 VPS25 GYS1 ITGA10 MAP2K2 EPHB2 SMAD3 POLD2 HLA-DRA PLEKHO2 SLC25A5 DHX8 PRKAR2A MPDZ HLA-DQA1 MAP2K7 ROCK2 ATP1B4 HRAS DPYS CPEB1 CXCL6 BMP6 PIK3CA HSP90B1 PDGFRA PIK3CG RPS9 MC2R MAPK11 ITGA6 GAB1 OR3A1 CDC25A

Column: 13045_2018_650_MOESM1_ESM.xlsx-ST11_KEGG_genesets-Unnamed_81
Genes (49): MAP2K6 TGFB3 PRKACA GABRR2 MAPK3 CD1A PLA2G4A ADCY1 MAPK1 NECTIN1 DPYD SMAD4 ACTN4 CACNA1S IKBKG ZFYVE16 OR2AT4 POLE PDIA3 DNAL1 MAP2K5 PLCB3 UQCRB CALML3 CXCL10 PRKAR1B TICAM2 GYS2 SYK ATP6V0D1 DES RAB22A CCNE1 FUCA1 CSNK1A1L COL6A6 HRAS PTEN PRKCI PIK3CB RSL24D1 IFNA7 EFNA4 HSPA6 MAD2L2 MET IFNA21 UBA3 PLCG1

Column: 13045_2018_650_MOESM1_ESM.xlsx-ST11_KEGG_genesets-Unnamed_82
Genes (47): H4C13 IFNA6 EFNA3 INPP5D EHD1 PDE6B MAPK13 PIK3R1 ANAPC2 ITGA8 CACNA1S TYMP TCF7L2 UBE2E1 CCNB1 GRIA3 MYH7 SLC25A4 POLR2A MPL MAP2K3 TGFB3 HLA-DOA HLA-DQA2 ITGA2 CCNE2 PLCB4 RPS6KA2 CCR9 RAP1A THBS2 PLCG2 RPS23 OR3A2 IL4 PRKACB ACTN4 IFNA8 NPC2 ADCY4 THBS3 PRKCB COX6A2 DHX38 TEC EXOG IL1B

Column: 13045_2018_650_MOESM1_ESM.xlsx-ST11_KEGG_genesets-Unnamed_83
Genes (48): HLA-DQB1 PLD1 COX6A1 ISY1 CCR2 RALB PDE7A MYH6 GNAL TYROBP IL4R INHBE PPP1CC CCL27 OR4F15 H2BC11 TNF CKS1B GNAQ TFDP2 IRAK1 ATP6V0D1 ADCY4 CLDN15 MAPK9 UBE2E2 RAC2 GSK3B TRPV1 COXFA4L2 ITGA1 PLCB3 SHC2 PRKCG UMPS PIK3R3 RAPGEF1 PLA2G4D SDC1 MAD2L1 PFN3 PIK3CD LEPR MECOM HRAS HLA-DOB RPS8 PIK3CG

Column: 13045_2018_650_MOESM1_ESM.xlsx-ST11_KEGG_genesets-Unnamed_84
Genes (47): PRKCA PSME1 PRKDC CLDN10 ACTN1 CBLB HBEGF INHBB IFNA10 PLA2G5 GRIA2 THBS1 RAP1B ATP2B2 EFNB1 POLR2D WNT1 PIK3R2 UQCRH UCK2 RPS6KA3 PIK3R1 CD99 CACNG5 CD40 PLD2 OR4F6 XAB2 ACE UBE2D2 IFNA7 IL5 RPS21 ENTPD4 PIK3R3 FGF23 PPP1CA CCL25 PRKACG HK3 PRPS1 AIFM1 THBS2 GRB2 KLK3 ANAPC4 RALA

Column: 13045_2018_650_MOESM1_ESM.xlsx-ST11_KEGG_genesets-Unnamed_85
Genes (47): TNC RPS7 RYR3 ATF4 IFNA13 EP300 CBL MAD2L1 SNRPG FOXO1 PIK3CA POLR1E CACNG4 GNAS PIK3R3 LIMK2 CLDN22 MAPK1 PLCB4 POLR3GL CDC20 PSME2 MAPK10 MAPK3 DCN MAPK13 IFNA8 OR1C1 IL5RA PPP1CB PXN EFNA5 IL6 CCNB3 UQCRFS1 NTRK1 POLR2C PIK3CG PRKCH ITCH INHBC H4C5 ICAM2 GRIA1 ATP2B3 GRB2 SGSH

Column: 13045_2018_650_MOESM1_ESM.xlsx-ST11_KEGG_genesets-Unnamed_86
Genes (45): WIF1 OR4C15 MAPK3 MAP2K2 ATP2B4 MYL11 IFNA14 IFNA10 ARHGAP35 DNAL4 TBK1 EFNB3 ANAPC4 UBE2D3 PAICS MTNR1A PLPP1 ITK GSK3B MAPK7 THBS1 PIK3R2 H4C7 CAV2 LIMK1 SNRPE PIK3CG IL6 GUCY1B1 RPL10L PRKACA UQCRC2 MAP2K1 CSF3R AP1M2 TK1 IFNLR1 HSP90AB1 FADD RPS6KA1 GNAI3 CXCR3 ICAM3 CDC42 PIK3R1

Column: 13045_2018_650_MOESM1_ESM.xlsx-ST11_KEGG_genesets-Unnamed_87
Genes (43): SNRPF PIK3CB SH3GLB2 CSK FGF18 UQCRC1 HLA-DRB1 INHBA ACTG1 CCNE1 PRICKLE2 RPS6KA4 MAPK3 SOS1 PLCG1 PRKACB H2BW1 GRB2 CD68 RPL7 YWHAQ PIK3CA CAV1 OR1A2 PTPRF CLDN8 BIRC2 WNT7A NT5E NT5C1A SDHD SLC25A31 FGFR2 SMAD2 LAT ITCH LEPR PRKCD TUBB6 IFNA13 RAC3 PIK3R2 B2M

Column: 13045_2018_650_MOESM1_ESM.xlsx-ST11_KEGG_genesets-Unnamed_88
Genes (42): H2BC21 POLR2B CLDN2 OR4N4 IFNG CCL4L1 APC TK2 WNT7B NDUFB3 CD63 GUCY1A1 TUBB RAC1 EFNB2 SNRPD2 CAV3 MAP2K1 HLA-DRB1 IFNA16 PLPP2 PORCN GRB2 SDHB PRKACG CASP9 CDC23 RPL6 MYL12B MTNR1B PARD6A PIK3R1 YWHAQ KITLG MAP2K7 UBE2Q1 CXCL9 F11R MAPK7 HLA-DRA PLCG2 PLA2G1B

Column: 13045_2018_650_MOESM1_ESM.xlsx-ST11_KEGG_genesets-Unnamed_89
Genes (40): ITPR1 RASA2 ACTG2 CHMP6 SNRPD3 LEP RHOA CLDN6 MAPK1 GNAS POLR3A PLCZ1 ITK WNT8A GLB1 HLA-DRA GRIN2A PIK3CB IL2 OR56B1 MAP3K2 UPP1 PRKCE IFNA14 ARHGEF12 PIK3CD CHEK2 PIP4K2A KIDINS220 PIK3R2 SDHC SUFU PRKAG3 NDUFB1 PLCB2 TNFRSF19 ANAPC10 COL5A3 MAPK3 FOXO3

Column: 13045_2018_650_MOESM1_ESM.xlsx-ST11_KEGG_genesets-Unnamed_90
Genes (38): PRKACA TLN1 RCHY1 NDUFB2 PRKG1 VTA1 ARPC1A ACTB FRAT2 WNT8B CXCR4 CLDN19 MC4R COX7B LEP HRAS CDC23 CLDN5 PDE6H CTSF ABLIM2 CD40LG CTNNA2 MAPK8IP2 DES RPTOR ENTPD6 KIR2DL5A OR2A1 SART1 PIAS4 RAC1 GRIN2B PIK3CD ITPR2 AGTR1 COX8A TUBA3E

Column: 13045_2018_650_MOESM1_ESM.xlsx-ST11_KEGG_genesets-Unnamed_91
Genes (35): UBE2W BAD POLR2A RASGRF1 PRKCG ENTPD5 LAMC3 SRGAP1 PIK3R3 RASSF5 IFNA16 GABRD GRM5 IL1R2 SOS1 WNT2 SYF2 RAC1 NDUFA10 RNF41 MANBA PPP1R3C AURKA MAPK8 BCAR1 OR5I1 CLDN1 RO60 TLR3 NCF1 PLA2G1B VAV3 EP300 ATP2B1 MYH7

Column: 13045_2018_650_MOESM1_ESM.xlsx-ST11_KEGG_genesets-Unnamed_92
Genes (36): KIT ROCK2 EFNA2 MYH6 ITPR1 WWP1 CRNKL1 SOS1 WNT3 MAPK9 CDK4 ENTPD3 ICAM1 CALM3 IL26 PRKACB GSK3B MAPK1 MAN2B1 PPP2CB DNAJC6 RAPGEF1 CASP8 TRIM21 PRKCQ OR2A12 COL6A2 MC5R PIK3CG TLR4 CTNNB1 NDUFAB1 CBLC PDE6G COX7A1 MAP2K5

Column: 13045_2018_650_MOESM1_ESM.xlsx-ST11_KEGG_genesets-Unnamed_93
Genes (37): PSAP NEO1 CLDN15 CLDN11 PPP3CB H3C4 POLR2D PPIL2 COX7A2 OR7D4 ARF6 RPS6KA1 SMC3 PPP1R3A WNT16 RASA1 MT-ND6 ASAP1 CD70 MOS COL6A3 ATP6V0E2 MAPK1 GABRE U2SURP MAPK10 COX7C PTK2B TAB1 RASGRF2 GNB5 ADORA2A CDKN2A IL19 EGFR ENTPD1 WNT5A

Column: 13045_2018_650_MOESM1_ESM.xlsx-ST11_KEGG_genesets-Unnamed_94
Genes (37): CHMP1B COX6C DLG1 PPP2CA COL5A2 TLR1 CTNS LYN CDKN1C CLDN7 RPS6KB1 OR9A4 HNRNPA1 H3C1 DCK PRKCZ NDUFA9 KIR2DL1 ITPR2 IL10 EFNA1 YWHAQ MT-ND6 PLCG1 TRPC1 HLA-C TNFRSF11B ELOC NT5C1B GABRG1 WNT3A PLCB1 CTNNB1 RAMP3 FGFR4 PIK3R3 PRKACG

Column: 13045_2018_650_MOESM1_ESM.xlsx-ST11_KEGG_genesets-Unnamed_95
Genes (36): VAV3 MT-ND5 HLA-B OR5C1 DPYSL5 LEPR MYL12B PRPF3 POLR2C TMSB4Y IL10RA WNT6 HRAS PPP2R1A H2BC18 PAK1 ATP5F1B CDKN1B PLCB3 PSD2 GABRG2 NDUFA9 SLC25A31 MMP14 DVL3 RAMP1 UBE3C FOS PPP3CA PLCG2 CLDN22 NT5C LIPA MAP2K6 COL6A1 RPS6KB2

Column: 13045_2018_650_MOESM1_ESM.xlsx-ST11_KEGG_genesets-Unnamed_96
Genes (37): RAC2 ESAM SEMA3A CDKN1A MAPK8 PIK3R1 GRIN1 ACTA2 OR4K14 LAMA1 PLCB4 PLD1 AR CXCR6 SOS1 UBE2J1 PRKCZ NME7 KIR2DS4 TLR2 PIK3CA H3C8 MAPK8IP3 SRC CLDN4 GIT1 ACTG1 PLCB2 GNAI3 USP8 ADCY8 GABRG3 AQR FZD10 MT-ND5 NDUFA7 AP1S2

Column: 13045_2018_650_MOESM1_ESM.xlsx-ST11_KEGG_genesets-Unnamed_97
Genes (37): PIK3CB IRF5 MAP3K6 GABRP GRM5 RAMP2 UNC5C BCR CD48 PSD4 RAB13 GRIN2A AP1M1 MSN CDKN2D FSHB ANAPC11 PIK3R2 H3C11 NDUFA7 PRDM4 OR1L6 RELT ITGA9 DNAI2 ADCY9 TSC1 CRK CREB3L2 CLDN3 IL10RB HLA-DMB NDUFA8 DVL2 PRPF4 PPP2R1B AK3

Column: 13045_2018_650_MOESM1_ESM.xlsx-ST11_KEGG_genesets-Unnamed_98
Genes (35): CCNA1 HRAS POLR1H KIR2DS3 PIK3CG HLA-DMA GABRR1 ADCY8 EPOR LSM3 NDUFA8 OR4L1 GRB2 ADCY6 MAPKAPK2 CHAD H3C6 ITPR1 ELOB ACTB ARPC1A CXCL12 CASP3 ANAPC13 GRIN2B NRP1 LAPTM4B LHB FZD5 PAX8 UQCR11 PIK3CD WWP1 LEP RAC3

Column: 13045_2018_650_MOESM1_ESM.xlsx-ST11_KEGG_genesets-Unnamed_99
Genes (35): IL6 MOS HLA-C PAK4 GABRB3 CASP9 PPP1CC SF3B4 ADORA2B PLA2G2C IL11 MAP3K12 IFNGR2 GSK3B AK7 HTRA2 FZD3 UQCR11 NAPSA CCR10 CDKN2B BAIAP2 ROCK2 CTNNA2 BCL10 H3C3 OR2M3 TCF7L1 IFT57 COX6B1 IL19 RYR1 SAE1 MAPK3 HLA-A

Column: 13045_2018_650_MOESM1_ESM.xlsx-ST11_KEGG_genesets-Unnamed_100
Genes (34): MAX PPIH NDUFA6 PSEN1 ITPR2 CREB3L4 RAC1 PKMYT1 PLCB1 ATF4 ITGA4 OR2T12 HEXB F11R CXCR4 IL4 FGFR3 CACNA1D PARD6G ADCY7 LTA CDKN2C ADORA1 IL3RA UBA2 LAT MITF H4C1 RAP1A PIK3R1 IQGAP2 DKK1 GNB1 PPP1CA

Column: 13045_2018_650_MOESM1_ESM.xlsx-ST11_KEGG_genesets-Unnamed_101
Genes (33): OR14C36 HLA-B PPID CRKL KIR2DL4 FZD2 RHOBTB2 FZR1 NCKAP1 NDUFV3 ARAF ADCY9 IL17A MAPK1 CASP8 CALML6 IL10 PDCD1 FGFR1 IRF7 FYN GABRB2 IL3 ITGA3 AP3S1 PIK3R3 TJAP1 BID ADCY5 CXXC4 PPP1CB CDK2 NTF4

Column: 13045_2018_650_MOESM1_ESM.xlsx-ST11_KEGG_genesets-Unnamed_102
Genes (34): SPTAN1 IRAK2 RASA1 IL5 MT-ND4 GMPS RAP1B MAPK3 EP300 SEMA5B PRKCI CYP4A22 ADORA2A PIK3R2 IL18 SMC3 SDHD OR11H6 SUMF1 DVL1 CDC26 CALML6 ITGA2B CCL4L2 CUL5 PLCD1 ULBP1 ATP5F1C CLDN19 ATP6V1E2 SLU7 RARB VAV3 H3C2

Column: 13045_2018_650_MOESM1_ESM.xlsx-ST11_KEGG_genesets-Unnamed_103
Genes (32): IL2RG TNFRSF9 SDHB SSB ADCY10 ANAPC13 HRAS KEAP1 CXCR2 ABI2 OR2T34 NTF3 FOSL1 FGF9 XCR1 PRKCB FOS BUD31 CLDN14 ITGA7 GRIN2C PKLR FGF14 MCOLN1 PTPRF PPP2R2A KIR2DS1 PPP3CB MT-ND4L MT-ND4 NPR2 GABRB1

Column: 13045_2018_650_MOESM1_ESM.xlsx-ST11_KEGG_genesets-Unnamed_104
Genes (31): PHF5A IL2RB IRAK1 PPP3CA ULBP2 FPR3 F2 GRIN2D OR2T10 POLR3K RPS6KA2 OSM PCNA INSR AP1S1 PIK3CA PIK3CG SYVN1 CUL1 CLDN15 H3C10 ITGA5 SH3GL3 SEMA3B PTK2B ADCY7 AVPR1A SDHC MT-ND4L CTNNB1 RARA

Column: 13045_2018_650_MOESM1_ESM.xlsx-ST11_KEGG_genesets-Unnamed_105
Genes (30): VAV3 HEXA CXCR1 PPP2R2B SRSF10 CLDN9 GSK3B WNT10A FPR2 PPP2R5A POLR1B TFAM SOS1 MT-ND2 FGF8 OR2T8 RAP1A CD226 CBLB TTK AVPR1B H3C15 COL5A1 F2R RPS6KA3 PRKCA GDF5 CDC42 PRKN KIR2DL2

Column: 13045_2018_650_MOESM1_ESM.xlsx-ST11_KEGG_genesets-Unnamed_106
Genes (32): SRSF6 OSM RRAS NPC1 MSN IL15RA WNT4 SEMA3E PNP OR2T3 SKP2 CCNE2 COX6B2 PIK3R3 PKMYT1 RPS6 COL4A6 CD99 FGF17 ROCK2 HAP1 TSG101 PLCB2 H3C12 FGF7 PIK3R1 FPR1 PLCB3 MT-ND2 CACNA1C ARHGEF6 KIR2DL3

Column: 13045_2018_650_MOESM1_ESM.xlsx-ST11_KEGG_genesets-Unnamed_107
Genes (32): FGF6 CBL RAP1B CCNB2 H2BW2 IL15 PIK3R2 PLCB4 CDK2 CLDN11 RRM2B SNRPA OR2W3 PDGFRB COX7B COX6B2 TNFRSF10A PIK3CB NOS1 DPYSL2 PIAS2 ADORA2B PPP1R3D HLA-A FGF16 NPR1 SLC17A5 SMAD3 ITGA9 SOS2 CLDN22 MT-ND3

Column: 13045_2018_650_MOESM1_ESM.xlsx-ST11_KEGG_genesets-Unnamed_108
Genes (31): PPA1 IFNG HTR4 COX7A1 PIK3CD H2AB1 IL15RA ADRA1D CACNA1F LIMK2 IRAK3 PDE1A CXCL13 COX4I2 CUL7 ERBB4 SCARB2 CDC26 ITGAL PPP2R5E COL2A1 CNTNAP2 FGF10 MAPK1 TNNC2 TCF7 PPP2CB RBM8A OR6V1 ADCY8 FGF5

Column: 13045_2018_650_MOESM1_ESM.xlsx-ST11_KEGG_genesets-Unnamed_109
Genes (31): MTOR NCF1 HYAL1 CUL1 IFNGR2 LTB SMAD4 TP53 PPP2CA CACNA1S COX7A2 HSPA1L POLR2J2 HTR5A GRB2 OR6Q1 MT-ND1 H3-5 IFNGR1 COL3A1 MPZ ADRA1B MAD2L2 HRAS LIMK1 RYR2 ITGAM SRSF7 CXCL10 MT-ND3 E2F5

Column: 13045_2018_650_MOESM1_ESM.xlsx-ST11_KEGG_genesets-Unnamed_110
Genes (31): COX4I2 COL4A1 IL15 HPRT1 SNRPA1 OR9I1 HTR6 PLCB1 COX6C TNFRSF25 FGF3 H2AC20 SNCA FBXW7 PPP2R5D CLN5 MPZL1 MAPK8 COX7B2 ADRA1A CTNNA3 PPP2R1A ITGAD RAC1 RYR3 PIK3CA ABLIM1 TNFRSF10D HSPA1B FGF11 CDK4

Column: 13045_2018_650_MOESM1_ESM.xlsx-ST11_KEGG_genesets-Unnamed_111
Genes (30): OR13C2 ITGAE HTR7 FGF4 CASP3 ROCK2 GRM1 PPP2R5C PARVB MT-ND1 PTPRC NDUFB10 NOX3 ADCY9 PIK3CB CTSA FGF12 TCF7L2 IFNG POLR2J2 KCNMB4 HNRNPM SYK ERBB3 PCK2 CUL2 CLDN7 LTBR GART WEE1

Column: 13045_2018_650_MOESM1_ESM.xlsx-ST11_KEGG_genesets-Unnamed_112
Genes (31): IFNGR1 PPP2R5B TPP1 ADCY6 NECTIN3 PCK1 SEMA7A TNFRSF1A SNRPB MYL12B PLA2G2C KITLG CUL3 ATP5F1B HTR2A COL4A2 PAPSS1 ATP5MG IL22RA1 HSPA2 H2AB2 FGF13 NDUFS8 PAK4 PIK3CD PPID IFNB1 OR1G1 RAPGEF4 SMAD2 E2F4

Column: 13045_2018_650_MOESM1_ESM.xlsx-ST11_KEGG_genesets-Unnamed_113
Genes (30): GRIN1 NDUFC1 GALR3 CLTA ATP6V0E1 RAB11FIP4 ITGA8 CHUK E2F3 MICB ITGA4 UBE3B ARHGEF1 BRAF CYBA CD40LG PLA2G1B H2AJ TRA2B EPHA1 WNT1 UQCRB IFNB1 OR3A3 PAPSS2 PPP2R1B GSK3B FGF1 GAB1 PHKG1

Column: 13045_2018_650_MOESM1_ESM.xlsx-ST11_KEGG_genesets-Unnamed_114
Genes (31): TP53 ARAF FASLG SH3GL1 PHKG2 OR1Q1 NDUFA11 CLTB MRAS PTCH2 RAF1 NT5M CUL4A PIK3CG MAPK8 RPS6KA1 SNRPD3 NTN4 COL4A4 SNRPB2 CALML6 NCAM2 IFNAR1 NDUFC2 CBLB HTR1F MYLK3 ITGA3 COX6A2 CD40 SOD1

Column: 13045_2018_650_MOESM1_ESM.xlsx-ST11_KEGG_genesets-Unnamed_115
Genes (28): CLDN4 VAV1 ADCY4 NDUFS1 PRKCG MAPKAPK3 PUF60 NDUFB10 EPS15 EP300 CLN3 CBL OR13A1 NCAM1 GRIN2B HTR2C IFNAR2 E2F2 VAV3 PRKCB SHC2 CUL4B ITGA2B CALML6 TNFRSF10B MAPK3 EPHA5 FGF2

Column: 13045_2018_650_MOESM1_ESM.xlsx-ST11_KEGG_genesets-Unnamed_116
Genes (29): ATF4 EPHA7 ANAPC2 DNM1L GUCY2D EXOC4 COX6A1 EIF4E1B ORC1 WNT7A CYBB IFNAR1 FGF21 NDUFV2 ADCY7 IMPDH1 CLTC NDUFS8 IL21 IKBKG CD58 IFNG OPRL1 PDPK1 PDE1A APC2 GHR SRSF5 COX6B1

Column: 13045_2018_650_MOESM1_ESM.xlsx-ST11_KEGG_genesets-Unnamed_117
Genes (29): UQCRH ERBB4 IL20RB IRS1 H2BC13 ORC2 NDUFB6 GSK3B NDUFC1 BAD ACP2 FBP2 EPHA3 NEGR1 IL18RAP OR5H6 GIPR ITGB3 IMPDH2 ITGA7 CXCL1 TNFRSF10C SOD2 CLDN3 HSPA1A HRAS SNRNP70 FANCL PIK3R1
